Source: Rummagene, which extracts columns of genes from supplementary tables. Genes are given as human symbols even where the study used another organism, and not in the table's order.

Genes (9): ARAF, GRB2, MAP2K2, MAPK1, NFASC, PTPN11, RAF1, XYLT2, ZHX2
Column: 13046_2021_Article_1967.nxml--Level
Caption: MMP20, KIF15 or more rare variants with higher penetrance (i.e., ALK, BARD1, CHEK2, AXIN2, TP5**3**)  Interactions of the RAS-MAPK pathway with NB associated genesLow penetrance genesCASC15BARD1LMO1HSD17B12DUSP12LIN28BHACE1SPAG16NEFLMLF1/RSRC1CPZCDKN1BGRB2SLC16A1NRASaHRASaMSX1MMP20KIF15High penetrance genesAXIN2BRCA2SDHBSMARCA4MAPK1aLZTR1NRAS inhibitionBRCA1MAPK3MAPK1NBPF23SEZ6L2/PRRT2APCTP53HRASKRASBRAFSHC1PTPN11MAP2K1MAP2K2]ARAF

Genes (7): ALK, BRAF, MAP2K1, MAPK3, NF1, SHC1, SOS1
Column: 13046_2021_Article_1967.nxml--Gene

Genes (33): APC, ARAF, AXIN2, BARD1, BRAF, BRCA1, BRCA2, CDKN1B, CPZ, DUSP12, GRB2, HACE1, HRAS, HSD17B12, KIF15, KRAS, LIN28B, LMO1, LZTR1, MAP2K1, MAPK1, MAPK3, MMP20, MSX1, NEFL, NRAS, PTPN11, SDHB, SHC1, SLC16A1, SMARCA4, SPAG16, TP53
Column: 13046_2021_Article_1967.nxml--Unnamed_0

Paper: PMC8188681
